Paper: PMC6862834
Source: Rummagene, which extracts columns of genes from supplementary tables. Genes are given as human symbols even where the study used another organism, and not in the table's order.

Column: 12859_2019_3121_MOESM5_ESM.txt--Se; 12859_2019_Article_3121.nxml--Set1
Caption: wants to identify all same and similar genes within two sets of genes (Table **5**)  Additional file 5. Name-List file A
Genes (19): ACAD9, ACTA2, ACTG1, ACTN1, ADAMTS1, ADAMTS9, EXD1, FLNA, FLNB, KLF10, KLF2, KLF4, OR1S1, PIK3IP1, PIK3R3, SLC12A2, SLC20A1, SLC25A25, TNFSF10

Column: 12859_2019_Article_3121.nxml--Set2; 12859_2019_3121_MOESM6_ESM.txt--Se
Caption: wants to identify all same and similar genes within two sets of genes (Table **5**)  Example of Name-List Command with Intersection (AND) and Fuzzy Intersection (FAND) QueryACTA2ACTG1ACTN1ADAMTS1ADAMTS9FLNAFLNBKLF10KLF2KLF4KLF6PIK3IP1PIK3R3SLC12A2SLC19A2SLC20A1SLC25A25TNFRSF12ATNFSF10
Genes (15): ACTA2, ACTN1, ADAMTS1, ERVV-2, FLNB, KDM4A, KLF4, KLF6, MYOM1, PIK3R3, SLC19A2, SLC20A1, SLC25A25, TNFRSF12A, ZIM2

Column: 12859_2019_Article_3121.nxml--AND_same
Genes (8): ACTA2, ACTN1, ADAMTS1, FLNB, KLF4, PIK3R3, SLC20A1, SLC25A25

Column: 12859_2019_Article_3121.nxml--FAND_similar
Genes (19): ACTA2, ACTG1, ACTN1, ADAMTS1, ADAMTS9, FLNA, FLNB, KLF10, KLF2, KLF4, KLF6, PIK3IP1, PIK3R3, SLC12A2, SLC19A2, SLC20A1, SLC25A25, TNFRSF12A, TNFSF10

Column: 12859_2019_3121_MOESM1_ESM.txt--Control
Caption: for each column. An example of a name list file with three groups: control, treated**1**  Additional file 1. Name-List sample input file
Genes (11): AADACL2, AADACL4, ACAD9, AMIGO3, DUSP21, ENHO, ENPP1, NPY2R, PHF23, PHOX2A, UBIAD1

Column: 12859_2019_3121_MOESM1_ESM.txt--Treated1
Caption: for each column. An example of a name list file with three groups: control, treated**1**  Additional file 1. Name-List sample input file
Genes (6): AMOTL2, AMY1C, AMY2B, ENKUR, ENPP7, KLF10

Column: 12859_2019_3121_MOESM1_ESM.txt--Treated2
Caption: for each column. An example of a name list file with three groups: control, treated**1**  Additional file 1. Name-List sample input file
Genes (7): AMIGO2, AMPD3, AMY2A, EPB41L2, EPB41L3, JAML, KLF10
